Paper: PMC13685264
Source: Rummagene, which extracts columns of genes from supplementary tables. Genes are given as human symbols even where the study used another organism, and not in the table's order.

Column: v1.xml-Table_1-Gene
Genes (12): SH3PXD2A, NEURL1, TRIM27, UNK, NBEAL1, STN1, GALK1, ZSCAN9, TRIM65, BTN3A2, KLHL24, HLA-C

Column: 12868_2026_1031_MOESM1_ESM.xlsx-Table_S11-Table_S11_MAGMA_gene-level_association_results_for_the_cSVD_latent_factor_FDR_0_05
Genes (97): ZKSCAN3, SPPL2C, ICA1L, CRHR1, CENPW, ZNF165, POU6F2, GALK1, ATAT1, ARL17B, H3C12, H2AC1, SH3PXD2A, H3C11, WNT3, MAPT, MAPK7, H3-3B, CACNB2, TOMM40, ZKSCAN4, TRIM47, MRPL38, DEGS2, TYW5, NEURL1, KLHL24, GOSR2, H3C3, SH3PXD2B, OR2B2, ZSCAN31, PLEKHM1, STN1, UNK, PPP1R18, PPP4R3A, BTN2A1, EFEMP1, H2AC16, H4C1, UNC13D, SCAND3, FBXW4, TUBB, H4C13, APOE, MOV10, PRAG1, ZKSCAN8, SKIC2, HEXIM1, ZFP57, TRIM38, ABT1, PGBD1, TRIM26, CARF, HFE, C2orf69, NBEAL1, H2BC13, WBP2, H1-5, PRRC2A, KANSL1, OR5V1, ACOX1, ZSCAN16, DCAKD, ZSCAN9, ARHGAP27, BTN3A2, C6orf136, STH, WDR12, APOC1, NSF, H2BC15, TRIM27, OR12D3, ZSCAN12, SLC17A2, TRIM31, TRIM39-RPP21, HLA-C, AIF1, SRPK2, PLEKHG1, TRIM65, EHMT2, ZNF652, SLC44A4, PHB1, C16orf95, FBF1, NMT1

Column: 12868_2026_1031_MOESM1_ESM.xlsx-Table_S12-Table_S12_Single-tissue_transcriptome-wide_association_study_TWAS_results_for_the_prioritized_effector_genes_across_GTEx_v8_tissues
Genes (46): EXOC7, CARF, C4B, ZSCAN26, WBP2, H1-5, ARHGAP27, H3C12, CLIC1, NEU1, NOTCH4, PPT2, EFEMP1, ICA1L, SH3PXD2A, LRRC37A2, H1-2, TRIM47, UBALD2, WNT3, TRIM27, MSH5, BTN3A2, TRIM65, APOM, KLHL24, H3C10, ZKSCAN4, WDR12, CYP21A2, UNC13D, ZSCAN9, VARS2, GPANK1, LLGL2, ZKSCAN3, FAM117B, VARS1, CSNK2B, C4A, H2BC12, NBEAL1, KANSL1, MRPL38, RNF5, H2BC15
